Paper: PMC6796785
Gene lists read by software from the paper's tables and supplementary files (Rummagene). Names were converted to human gene symbols, whatever the organism studied; row order is not kept.

Column: mmc1.docx-3-Gene
Caption: Supplementary material
Genes (30): SCRN1, EIF2AK2, GINS1, FN1, USP18, PARP12, STK3, PXDN, PLOD2, MLF1, BEX3, POSTN, RCN1, EXT1, CEP55, LAMP3, STAT1, KIF14, APOL1, IFI16, DNMT3B, MMP12, XAF1, IFI27, UBE2L6, COL4A5, MMP1, NUAK1, FST, FOXM1

Column: mmc1.docx-3-Gene_1
Caption: Supplementary material
Genes (30): LAPTM4B, BID, RHOBTB1, COL1A2, DSG2, TPST1, MINPP1, MFAP2, NEK2, ENAH, WARS1, PROCR, SULF1, DDX60, COL4A1, ARSJ, HMGB3, STEAP1, NREP, APMAP, GSDME, ARPC1B, COL16A1, IFITM1, CDC20, HOXC10, LARP6, CASP7, LAMC2, ATP2C1

Column: mmc1.docx-3-Gene_2
Caption: Supplementary material
Genes (30): IFI6, ATAD2, APP, UBE2C, BST2, PDPN, LY6E, COL3A1, PTPRK, IFI44, IFIT1, IFITM3, RTP4, CDKN3, INHBA, AUNIP, DTL, RSAD2, SEMA3C, THBS2, SNAI2, IFI44L, HOXC6, RIGI, LAMB1, FAP, CTSC, TGFBI, ISG15, IFI35
